Paper: PMC10568568
Gene lists read by software from the paper's tables and supplementary files (Rummagene). Names were converted to human gene symbols, whatever the organism studied; row order is not kept.

Column: main.nxml--Gene
Caption: genes were designed and selected using Primer 5.0 and Oligo 7.0, as shown in **Table 2**  Primers used for real-time quantitative PCRGAPDHSIRT1SIRT3PGC-1αNRF1TFAMParkinPINK1ATG3ATG5ATG9Becline-1Mfn1OPA1MFFLC3ILC3IINLRP3Caspase-1IL-18ND1pecam
Genes (13): ATG3, ATG5, GAPDH, IL18, MFF, MT-ND1, NLRP3, NRF1, OPA1, PINK1, SIRT1, SIRT3, TFAM
